Paper: PMC6926346
Gene lists read by software from the paper's tables and supplementary files (Rummagene). Names were converted to human gene symbols, whatever the organism studied; row order is not kept.

Column: main.nxml--Gene_name
Genes (12): BCL2, CAD, CXCL2, EDN1, HMOX1, IL1B, KLK3, NUCLEOLIN, TMPRSS2, TNF, TTF1, VEGFA
